Paper: PMC6726450
Gene lists read by software from the paper's tables and supplementary files (Rummagene). Names were converted to human gene symbols, whatever the organism studied; row order is not kept.

Column: aax2770_Data_file_S1.xlsx-Downregulated_-_sh-ITGA5-Symbol; aax2770_Data_file_S1.xlsx-Upregulated_-_sh-NC_TGFb-Symbol
Caption: Data file S1
Genes (84): THBS3, TGFBI, LAMA2, ITGAV, NCAM1, MMP14, TNC, CD44, COL8A1, COL14A1, CTNND2, ITGAL, SELE, ADAMTS13, MMP16, MMP1, ITGA8, SPG7, COL7A1, MMP15, CTNND1, COL15A1, COL5A1, ITGA1, ECM1, ANOS1, ITGAM, VTN, LAMA3, MMP12, MMP13, ITGB1, ITGA2, ADAMTS1, CCN2, VCAM1, CNTN1, ITGB4, ITGB2, ADAMTS8, COL6A2, MMP3, CTNNB1, HAS1, CTNNA1, COL16A1, ITGA6, COL12A1, TIMP3, MMP9, COL11A1, LAMB3, ITGA3, VCAN, MMP10, COL4A2, ITGB5, SELP, THBS1, COL1A1, SELL, ITGB3, CDH1, LAMA1, MMP11, TIMP1, SPARC, THBS2, LAMC1, FN1, PECAM1, MMP7, ITGA5, TIMP2, SPP1, LAMB1, ICAM1, ITGA7, ITGA4, SGCE, COL6A1, MMP8, MMP2, CLEC3B
